Paper: PMC8521678 (part 2 of 3)
Source: Rummagene, which extracts columns of genes from supplementary tables. Genes are given as human symbols even where the study used another organism, and not in the table's order.

Column: pnas.2105822118.sd01.xlsx-B-C6-Plasma-Gene
Genes (345): ACAP1, ACTB, ADAM28, ADAR, AIM2, AKAP9, ANKRD11, ANKRD12, ANKRD28, ANKRD36, ANKRD36B, ANKRD36C, ANKRD44, ARGLU1, ARHGAP24, ARID3A, ASH1L, ATM, ATOSA, ATRX, B2M, BANK1, BASP1, BAZ2A, BCL11A, BCL2, BCL7A, BIRC3, BLNK, BTG1, BTK, BTN3A2, CAMK2D, CCDC144A, CCDC50, CCDC88A, CCNL1, CCSER1, CD180, CD19, CD22, CD27, CD37, CD38, CD40, CD44, CD52, CD69, CD72, CD74, CD79A, CD79B, CD83, CDV3, CELF2, CHD7, CHD9, CHPF, CIITA, CKAP4, CLEC2D, COBLL1, CPEB4, CPNE5, CR2, CRELD2, CTSH, CTSS, CXCR4, CYBA, CYSLTR1, CYTH4, DDX17, DENND3, DERL3, DNAJC1, DONSON, EAF2, EBF1, EEF1A1, EEF1B2, EML4, ENTPD1, EVL, FAU, FBXW7, FCER2, FCMR, FCRL2, FCRL3, FCRL5, FGD2, FKBP11, FKBP2, FNBP4, FNDC3A, FUS, GAS6, GCC2, GGA2, GLS, GNG7, GSAP, H1-5, HERPUD1, HLA-A, HLA-DMA, HLA-DMB, HLA-DOB, HLA-DPA1, HLA-DPB1, HLA-DQA1, HLA-DQB1, HLA-DRA, HLA-DRB1, HLA-DRB5, HM13, HNRNPH1, HSH2D, HSP90B1, HSPA5, HVCN1, IFI16, IFI44L, IKZF3, IL4R, INPP5D, IRAG2, IRF1, IRF8, ITGA4, ITM2C, JCHAIN, JUND, KCNN3, KLF2, LAT2, LENG8, LGALS1, LMAN1, LUC7L3, LYN, MAN1A1, MARCHF1, MARCKS, MBD4, MBNL1, MDM4, MEF2C, MICAL3, MIS18BP1, MPHOSPH8, MS4A1, MSI2, MT-ATP6, MT-CO1, MT-CO2, MT-CO3, MT-CYB, MT-ND1, MT-ND2, MT-ND3, MT-ND4, MT-ND4L, MT-ND5, MT-ND6, MYCBP2, MZB1, N4BP2L2, NANS, NCF1, NCOA3, NCOA7, NEIL1, NHLRC3, NIBAN3, NKTR, NUCB2, OGA, OGT, ORAI2, PARP14, PARP15, PAX5, PCSK7, PDE4B, PDIA4, PDK1, PHACTR1, PHF21A, PIM2, PLAC8, PLCG2, PLEKHA2, PLPP5, PNISR, PNN, POLR2J3, POU2AF1, POU2F2, PPM1K, PPP3CA, PRDM1, PRDX4, PRKCB, PRKD3, PTK2B, PTPN7, RALGPS2, RASGRP3, RASSF6, RBM6, RCSD1, REL, RERE, RESF1, RGS1, RGS13, RGS2, RHBDF2, RIC3, RICTOR, RIPOR2, RNF213, RPL10, RPL10A, RPL11, RPL13, RPL13A, RPL18, RPL18A, RPL19, RPL21, RPL23A, RPL26, RPL27, RPL27A, RPL28, RPL3, RPL30, RPL34, RPL35, RPL35A, RPL36, RPL36A, RPL37A, RPL38, RPL39, RPL41, RPL7A, RPL8, RPLP2, RPS10, RPS11, RPS12, RPS13, RPS14, RPS15, RPS16, RPS17, RPS18, RPS19, RPS2, RPS21, RPS23, RPS26, RPS27, RPS27A, RPS28, RPS29, RPS3, RPS5, RPS6, RPS8, RPS9, RPSA, RRBP1, RSRP1, S100A6, SAMD9L, SAT1, SDF2L1, SEC11C, SEC14L1, SEL1L, SEL1L3, SELENOS, SELL, SEMA4A, SKAP2, SLAMF7, SLC2A3, SMCHD1, SMIM14, SNX29, SORL1, SP110, SP140, SPATS2, SPCS3, SPIB, SRRM2, SSR4, STAT1, STK17B, STK4, STRBP, STX7, SWAP70, SYK, SYNE2, SYNGR2, SYTL1, TCF4, TCL1A, TENT5C, TLR10, TMEM107, TMEM154, TMT1A, TNFRSF13B, TNFRSF13C, TNFRSF17, TNRC6B, TRAF3IP3, TRAF5, TRIM38, TRIM56, TTC14, TXN, TXNDC11, TXNIP, TYMP, UPF2, UTRN, VPREB3, VPS37B, WSB1, XAF1, XBP1, ZBP1, ZDHHC21, ZFP36L1, ZFP36L2, ZNF791

Column: pnas.2105822118.sd01.xlsx-B-C7-Naïve-Gene
Genes (336): ABRACL, ACP5, ACTB, ACTG1, ACTR3, AKR1A1, ALDOA, ANXA6, APRT, ARHGAP24, ARPC1B, ARPC2, ARPC3, ARPC4, ATP5F1B, ATP5MC1, ATP5MC3, B2M, BANF1, BANK1, BASP1, BCL11A, BID, BLK, BLNK, BTF3, BTG1, BTK, BZW1, C1QBP, CALR, CCT2, CCT3, CCT5, CCT6A, CD19, CD22, CD24, CD37, CD40, CD52, CD53, CD72, CD74, CD79A, CD79B, CD83, CDK4, CFL1, CHCHD10, CHCHD2, CHI3L2, CLIC1, CORO1A, COTL1, COX5A, COX7B, CR2, CSK, CTSH, CTSS, CYB561A3, CYBA, CYCS, DBI, DBNL, DCTPP1, DDX21, DDX39A, EBNA1BP2, EEF1A1, EEF1B2, EIF3E, EIF3I, EIF5A, EIF5B, ENO1, EVL, FABP5, FAU, FCER2, FCMR, FCRLA, FKBP1A, FTH1, FTL, GAPDH, GBP1, GBP2, GBP4, GDI2, GPATCH4, GRB2, GYPC, H3-3A, HLA-A, HLA-DMA, HLA-DMB, HLA-DPA1, HLA-DPB1, HLA-DQA1, HLA-DQB1, HLA-DRA, HLA-DRB1, HLA-DRB5, HMGA1, HNRNPA1, HNRNPA3, HNRNPDL, HNRNPF, HNRNPK, HSP90AA1, HSP90AB1, HSP90B1, HSPA5, HSPA8, HSPA9, HSPD1, HSPE1, HVCN1, IFI16, IFITM2, ILF2, IMPDH2, IRF8, ISG20, LAPTM5, LAT2, LCP1, LDHA, LDHB, LY6E, LY86, LYL1, LYN, MARCKSL1, MEF2C, MIF, MS4A1, MT-ATP6, MT-CO2, MT-CO3, MT-CYB, MT-ND1, MT-ND2, MT-ND3, MT-ND4, MYL12A, NACA, NCF1, NDUFAB1, NDUFB2, NHP2, NME1, NOLC1, NOP10, NOP16, NOP53, NOP56, NPM1, NUCLEOLIN, NUDC, OAZ1, ODC1, ORAI2, PA2G4, PARK7, PARP1, PARP14, PDIA3, PDIA6, PDLIM1, PFN1, PGK1, PHACTR1, PHB1, PKIG, PKM, PLAC8, POLR2L, POMP, POU2F2, PPA1, PPIA, PRDX1, PRELID1, PRMT1, PSMA2, PSMA4, PSMA7, PSMB1, PSMB3, PSMB9, PSME1, PSME2, PTGES3, PTMA, PTPN6, RAC2, RACK1, RALGPS2, RAN, RANBP1, RBM3, RCSD1, REL, RFTN1, RHOA, RPL10, RPL10A, RPL11, RPL12, RPL13, RPL13A, RPL14, RPL15, RPL17, RPL18, RPL18A, RPL19, RPL21, RPL22, RPL22L1, RPL23, RPL23A, RPL26, RPL27, RPL27A, RPL28, RPL29, RPL3, RPL30, RPL31, RPL32, RPL34, RPL35, RPL35A, RPL36, RPL36A, RPL37, RPL37A, RPL38, RPL39, RPL4, RPL41, RPL5, RPL6, RPL7, RPL7A, RPL8, RPL9, RPLP0, RPLP1, RPLP2, RPS10, RPS11, RPS12, RPS13, RPS14, RPS15, RPS15A, RPS16, RPS17, RPS18, RPS19, RPS2, RPS20, RPS21, RPS23, RPS24, RPS25, RPS27, RPS27A, RPS28, RPS29, RPS3, RPS3A, RPS4X, RPS5, RPS6, RPS7, RPS8, RPS9, RPSA, RSL1D1, SELENOH, SEPTIN7, SERBP1, SET, SFPQ, SKAP2, SLC25A3, SLC25A5, SLC25A6, SMIM14, SNRPB, SNRPD1, SNRPE, SNRPF, SNRPG, SNX2, SNX3, SP100, SP140, SPIB, SRM, SRSF2, SRSF3, SSBP1, STAT1, STX7, SUB1, SUMO2, SWAP70, SYNGR2, TCL1A, TIMM13, TLR10, TMEM123, TMSB10, TMSB4X, TNFRSF13C, TPI1, TUBA1B, TUBB, TXN, TYMP, UBA52, UBB, UBE2L6, VASP, VDAC1, VPREB3, WARS1, YBX1, YBX3

Column: pnas.2105822118.sd01.xlsx-B-C8-GCB-Gene
Genes (268): ABRACL, ACTB, ACTG1, ACTR3, AICDA, ALDOA, ALOX5AP, ANP32B, ARHGDIB, ARPC1B, ARPC2, ARPC3, ARPC4, ARPC5, ATP5F1B, ATP5F1C, ATP5MC3, ATP5MF, ATP5MG, BASP1, BCAS4, BCL7A, BIK, BLNK, BLOC1S6, BRK1, BRWD1, BTF3, BTG1, CAPZA1, CAPZB, CCDC144A, CCDC69, CCDC88A, CCNI, CD180, CD19, CD22, CD27, CD37, CD38, CD40, CD52, CD53, CD72, CD74, CD79A, CD79B, CD81, CD83, CDCA7, CFL1, CHCHD2, CLEC2D, CLTA, CORO1A, COTL1, COX5A, COX6A1, COX6C, COXFA4, CPNE3, CPNE5, CTSH, CYB561A3, CYBA, DAAM1, DBI, DBNL, DCAF12, DEF8, DHRS9, DNMT1, DYNLL1, EAF2, EEF1A1, EEF2, EIF3A, EIF3F, EIF3H, EVL, EZR, FAM3C, FAU, FCRLA, FKBP1A, GAPDH, GCHFR, GCSAM, GDI2, GGA2, GMDS, GRHPR, GSTP1, GYPC, H2AZ1, H2AZ2, H3-3A, HCLS1, HDAC1, HERPUD1, HLA-DMA, HLA-DMB, HLA-DOB, HLA-DPA1, HLA-DPB1, HLA-DQA1, HLA-DQB1, HLA-DRA, HLA-DRB1, HMCES, HMGA1, HMGB1, HMGB2, HMGN1, HMGN2, HNRNPA1, HOPX, HSBP1, IL4R, IRAG2, IRF8, ISG20, ITGAE, ITSN2, JCHAIN, KLHL6, LAPTM5, LAT2, LBR, LCK, LCP1, LDHB, LIMD2, LMO2, LPP, LY86, LYN, LYPLAL1, MARCKSL1, MBD4, MEF2C, MRPL51, MS4A1, MSI2, MYBL1, MYL12A, MYL12B, MYL6, MYO1E, NANS, NCF1, NEIL1, NPM1, OAZ1, ODC1, P2RX5, PABPC1, PAG1, PARP1, PAX5, PFN1, PKM, PLCG2, POMP, POU2AF1, POU2F2, PPIA, PPP1CA, PPP2CA, PRDX1, PRDX6, PRPSAP2, PSIP1, PSMA2, PTPN18, PTTG1, QRSL1, RABGAP1L, RAC2, RACK1, RALGPS2, RAN, RASGRP3, RBM3, RBM6, REL, RFC1, RFTN1, RGS10, RGS13, RHOA, RNGTT, RPL10A, RPL15, RPL18A, RPL19, RPL21, RPL23A, RPL28, RPL3, RPL4, RPL5, RPL7, RPL8, RPS10, RPS13, RPS2, RPS5, RPS7, RPSA, RRAS2, S100A10, S1PR2, SEC14L1, SEC61B, SEL1L3, SELENOT, SEMA4A, SERF2, SERPINA9, SF3B6, SH3KBP1, SIAH2, SKAP2, SLC25A3, SLC25A5, SLC25A6, SMIM14, SNX3, SPATS2, SPI1, SPIB, SRP14, SRSF3, SRSF9, STAG3, STK17A, STX7, SUMO2, SUSD3, SWAP70, SYK, SYNE2, SYNGR2, SYPL1, TCEA1, TCF4, TCL1A, TERF2IP, TKT, TMEM123, TMSB4X, TNFRSF13C, TPD52, TPM4, TRAPPC1, UBE2J1, UBE2N, UCP2, VNN2, VPREB3, WIPF1, YBX1, YWHAB, YWHAE, ZCCHC7, ZNF106

Column: pnas.2105822118.sd01.xlsx-CD4-C1-Helper-Gene
Genes (387): AAK1, ABRACL, ACAP1, ACP5, ACTB, ACTG1, ACTR3, AIM2, AKAP13, ALOX5AP, ANKS1B, AQP3, ARHGAP18, ARPC1B, ARPC3, ARPC4, ASB2, ATM, ATP5MC2, ATP5MG, ATP6V0E1, ATP6V0E2, B2M, BATF, BBLN, BCAS1, BCAS3, BCAT1, BCL11B, BRK1, BTF3, BTG1, BTLA, BTN3A2, C1orf162, CAPZB, CCNI, CD2, CD200, CD226, CD247, CD27, CD28, CD37, CD38, CD3D, CD3E, CD3G, CD4, CD40LG, CD48, CD5, CD6, CD7, CD82, CD84, CD96, CENPF, CFL1, CHI3L2, CITED2, CKLF, CLIC1, CMTM7, CMTM8, COA1, CORO1A, CORO1B, COTL1, CPM, CST7, CTLA4, CTSB, CTSD, CXCL13, CXCR4, DDX24, DEK, DENND2D, DOK2, DTHD1, DUSP1, DYNLL1, EEF1A1, EEF1B2, EEF1D, EEF2, EID1, EIF3E, EIF3F, EIF3H, EIF3L, EPHX2, EPSTI1, EVI2B, EVL, FABP5, FAU, FBLN5, FBLN7, FBXO32, FKBP5, FOS, FRMD4B, FTH1, FTL, FXYD5, FYB1, FYN, GADD45G, GALM, GAPDH, GATA3, GBP2, GBP5, GIMAP1, GIMAP2, GIMAP4, GIMAP6, GIMAP7, GLUL, GMFG, GPR171, GPRIN3, GRAP2, GSTK1, GZMM, H2AC6, HES4, HINT1, HLA-A, HNRNPA1, HSPA8, ICA1, ICOS, ID2, IER2, IFI16, IFITM1, IGBP1, IGFBP4, IL32, IL6R, IL6ST, IL7R, INPP4B, ITGAE, ITGB2, ITK, ITM2A, ITM2B, JPT1, JUN, JUNB, KIAA0319L, KLF6, KLRB1, LAT, LBH, LCK, LCP2, LDHA, LDHB, LDLRAP1, LEF1, LEPROTL1, LGMN, LIMS1, LMO7, LY96, MAF, MAGEH1, MAL, MBP, METTL8, MNDA, MYL12A, MYL6B, NAB1, NACA, NAP1L1, NCOR2, NDFIP2, NDUFS5, NDUFV2, NFIA, NINJ2, NOP53, NPDC1, NPM1, NTRK3, OAZ1, OXNAD1, P2RX5, PABPC1, PADI4, PASK, PATL2, PDCD1, PDE3B, PEBP1, PFDN5, PFN1, PHACTR2, PIK3IP1, PIM2, PKM, PLA2G2C, PLAAT4, PLAC8, PNRC1, PPP1CC, PPP2R5C, PRDX2, PRG4, PRKCH, PTMS, PTPN13, PTPN2, PTPRC, PVALB, PYHIN1, RAB37, RAC2, RACK1, RAP1A, RETREG1, RGL4, RGS1, RGS10, RNASET2, RNF19A, RNF213, RORA, RPL10, RPL10A, RPL11, RPL12, RPL13, RPL13A, RPL14, RPL15, RPL17, RPL18, RPL18A, RPL19, RPL21, RPL22, RPL23, RPL23A, RPL24, RPL26, RPL27, RPL27A, RPL28, RPL29, RPL3, RPL30, RPL31, RPL32, RPL34, RPL35, RPL35A, RPL36, RPL36A, RPL37, RPL37A, RPL38, RPL39, RPL4, RPL41, RPL5, RPL6, RPL7, RPL7A, RPL8, RPL9, RPLP0, RPLP1, RPLP2, RPS10, RPS11, RPS12, RPS13, RPS14, RPS15, RPS15A, RPS16, RPS17, RPS18, RPS19, RPS2, RPS20, RPS21, RPS23, RPS24, RPS25, RPS27, RPS27A, RPS28, RPS29, RPS3, RPS3A, RPS4X, RPS4Y1, RPS5, RPS6, RPS7, RPS8, RPS9, RPSA, S100A4, S100A6, SARAF, SARDH, SAT1, SATB1, SCML4, SEPTIN9, SESN3, SFXN1, SH2D1A, SH3BGRL, SH3KBP1, SH3TC1, SIRPG, SIT1, SKAP1, SLA, SLC25A5, SLC25A6, SLC9A9, SLFN5, SMCO4, SOCS3, SOD1, SPOCK2, SREBF2, SRGN, ST8SIA1, STING1, STMN3, STOM, SUSD3, SUSD4, SYNE2, SYT11, TBC1D4, TC2N, TCF7, THADA, THEMIS, TIGIT, TLK1, TMIGD2, TMSB10, TMSB4X, TNFRSF18, TNFRSF25, TNFRSF4, TNIK, TOMM7, TOX, TOX2, TPI1, TPR, TPT1, TRAF3IP3, TRAT1, TRIB2, TRPS1, TSC22D3, TSHZ2, TSPAN5, TXK, TXNIP, UBA52, UBASH3A, UBC, UCP2, VOPP1, WDR86, YWHAQ, ZAP70, ZBTB10, ZFP36L2, ZNRF1

Column: pnas.2105822118.sd01.xlsx-CD4-C2-Treg-Gene
Genes (386): AAK1, ABI3, ABRACL, ACAP1, ACP5, ACTB, ACTG1, ACTN4, ACTR3, ADI1, ADTRP, ALDOA, ALOX5AP, ANKRD35, ANKS1B, ARHGDIB, ARID5B, ARL4C, ARL6IP5, ARPC1B, ARPC2, ARPC3, ASB2, ATP5MC2, ATP5PB, ATP9A, B2M, BATF, BBLN, BCL11B, BRK1, BTF3, BTG1, BTG2, BTN3A2, CADM1, CALM3, CAMK1, CAPZB, CCDC167, CCNI, CCR5, CD2, CD247, CD27, CD28, CD37, CD38, CD3D, CD3E, CD3G, CD4, CD5, CD6, CD7, CD79A, CD96, CDKL2, CEBPA, CEP128, CFL1, CFLAR, CHI3L2, CHMP7, CHST12, CHST2, CITED2, CKLF, CLIC1, CMTM8, CORO1A, CORO1B, COTL1, COX7A2L, CPA5, CSF1, CST7, CTLA4, CTSA, CTSB, CTSC, CTSS, CXCR3, CXCR5, CXCR6, CYBA, DDIT4, DDX24, DDX5, DENND2D, DNPH1, DOK2, DUSP1, DUSP16, DUSP4, DYNLL1, EEF1A1, EEF1B2, EEF1D, EEF2, EIF3E, EIF3F, EIF3H, EIF3K, EIF3L, EPAS1, EPSTI1, ETS1, ETV7, EVI2B, EVL, F2R, FAU, FBLN7, FCMR, FLT1, FOS, FOSB, FOXB1, FRMD4B, FTH1, FYB1, FYN, GADD45G, GALM, GAPDH, GATA3, GBP2, GBP5, GCAT, GIMAP1, GIMAP4, GIMAP6, GIMAP7, GLIPR1, GMFG, GPR155, GPRIN3, GRAP2, GZMK, GZMM, H2AC6, H3-3A, HCST, HERPUD1, HINT1, HLA-A, HLA-B, HLA-C, HLA-E, HNRNPA1, HOXB2, HRH2, HSP90B1, HSPA8, ICA1, ICOS, IDH2, IGBP1, IKZF3, IL21, IL2RA, IL2RB, IL2RG, IL32, IL6R, IL6ST, INPP5D, IQGAP2, IRF1, ISG20, ITGB2, ITGB7, ITK, ITM2A, ITM2B, JAML, JPT1, JUN, JUNB, KLRB1, LAG3, LAPTM5, LAT, LAX1, LBH, LCK, LCP2, LDHA, LDHB, LEF1, LEPROTL1, LGALS3, LGMN, LIMS1, LTB, LY96, LYRM4, MAD1L1, MAF, MAGEH1, MAL, MCL1, METTL8, MYL12A, MYL12B, MYL6, MYO1F, MYO6, MZB1, N4BP2L2, NABP1, NACA, NAP1L4, NCOR2, NDFIP2, NDUFS5, NDUFV2, NETO2, NFIA, NINJ2, NPDC1, NPM1, NRN1, NTRK3, OAZ1, ODF2L, OLFM2, PALLD, PASK, PATL2, PBXIP1, PFN1, PIK3IP1, PIM2, PKM, PLAAT4, PLEKHF1, PNRC1, PPP1CA, PPP2R5C, PRDM1, PRG4, PRKCH, PRSS2, PSME1, PTMS, PTPN13, PTPRC, PYHIN1, RAC2, RACK1, RAP1A, RCAN2, RESF1, RGL4, RGS1, RGS10, RHOH, RNASET2, RNF19A, RNF213, RORA, RPL10, RPL10A, RPL11, RPL13A, RPL14, RPL15, RPL18, RPL18A, RPL19, RPL21, RPL23A, RPL26, RPL27, RPL3, RPL30, RPL35A, RPL4, RPL41, RPL5, RPL6, RPL7, RPL7A, RPL8, RPL9, RPS10, RPS12, RPS13, RPS14, RPS15A, RPS16, RPS17, RPS2, RPS27, RPS27A, RPS3, RPS3A, RPS4X, RPS5, RPS6, RPS7, RPS8, RPS9, RPSA, RTKN2, S100A4, SAT1, SATB1, SEC11C, SEPTIN9, SH2D1A, SH2D2A, SH3BGRL, SH3TC1, SIRAL2, SIRPG, SIT1, SKAP1, SLA, SLAMF1, SLC25A5, SLC25A6, SLC2A3, SLC9A9, SLFN5, SMCO4, SMIM43, SNX9, SOCS3, SPATS2L, SPOCK2, SRGN, STAT1, STING1, STK17B, STOM, SUB1, SUMO2, SUSD3, SYNE2, SYNRG, TBC1D1, TBC1D4, TENT5C, THADA, TMBIM6, TMEM230, TMEM232, TMIGD2, TMSB10, TMSB4X, TNFRSF18, TNFRSF1B, TNFRSF25, TNFRSF4, TNIP3, TOX2, TPM4, TPR, TPT1, TRAF3IP3, TRAT1, TRIB2, TSC22D1, TSHR, TSHZ2, TSPAN5, TXNDC17, UBA52, UBB, UBC, UBE2E3, UGP2, ULK2, VMP1, VOPP1, XBP1, YPEL3, YWHAQ, ZAP70, ZBTB38, ZFP36, ZNF101, ZNRF1

Column: pnas.2105822118.sd01.xlsx-CD4-C3-Helper-Gene
Genes (461): AAK1, ACAP1, ACTB, ACTG1, ADI1, AHI1, AHNAK, AIM2, AKAP13, ALOX5AP, ANKRD12, ANKRD34B, ANKS1B, ARGLU1, ARID5B, ARL6IP1, ARMH1, ARPC1B, ASB2, ASCL2, ATM, ATP1B3, ATP5MC2, B2M, BATF, BBLN, BCAS3, BCAT1, BCL11B, BRK1, BTF3, BTG1, BTLA, BTN3A2, CAMK2N1, CAV1, CCDC50, CCND3, CCNI, CD2, CD200, CD226, CD247, CD27, CD28, CD37, CD38, CD3D, CD3E, CD3G, CD4, CD40LG, CD5, CD58, CD59, CD6, CD7, CD74, CD82, CD84, CD8B, CD99, CDK5R1, CENPF, CEP128, CFLAR, CHGB, CHI3L2, CIRBP, CLIC1, CLIP1, CMTM8, CNIH1, CORO1B, COTL1, CPM, CREM, CRIP1, CRISPLD2, CRTAM, CST7, CTLA4, CTNNAL1, CTSB, CTTN, CXCL13, CXCR4, CXCR5, CYSTM1, DBI, DDX17, DDX5, DENND2D, DGKA, DIAPH3, DTHD1, DUSP1, DUSP2, DYNLL1, EEF1A1, EEF1B2, EEF1D, EIF3E, EIF3F, EIF3H, ELAPOR1, ELF1, EOMES, EVI2B, EVI5, EVL, EZR, F2R, FABP5, FAIM2, FAM107B, FAM43A, FAU, FBLN5, FBLN7, FGFR1, FILIP1L, FKBP5, FOS, FRMD4B, FTH1, FTL, FXYD5, FYB1, FYN, FZD3, GADD45G, GAPDH, GATA3, GBP2, GCC2, GDF7, GFOD1, GIMAP1, GIMAP4, GIMAP6, GIMAP7, GK, GLCCI1, GMFG, GNG4, GPR171, GPRIN3, GPX4, GZMK, GZMM, H2AC6, H2AZ1, H3-3B, HCST, HELLS, HINT1, HLA-A, HLA-DMA, HLA-DPA1, HLA-DPB1, HLA-DQA1, HLA-DQA2, HLA-DQB1, HLA-DRA, HLA-DRB1, HLA-E, HNRNPA1, HNRNPLL, ICA1, ICOS, ID2, ID3, IDS, IFI16, IFITM1, IGBP1, IGFBP4, IKZF3, IL2RB, IL32, IL6R, IL6ST, IL7R, INPP4B, IQGAP2, IRAG2, ITGB2, ITGB8, ITK, ITM2A, JUNB, KCNK5, KIAA0319L, KLF6, KLRB1, KSR2, LAG3, LAT, LBH, LCK, LCP2, LDHB, LEF1, LEPROTL1, LGALS3, LGMN, LHFPL6, LIMS1, LMNA, LMO7, LY96, MAF, MAGEH1, MAL, MALT1, MDM4, MEST, METTL8, MFHAS1, MSI2, MT-ATP6, MT-CO1, MT-CO2, MT-CO3, MT-CYB, MT-ND1, MT-ND2, MT-ND3, MT-ND4, MT-ND4L, MYL6B, MYO6, N4BP2L2, NAB1, NACA, NAP1L1, NAP1L4, NBL1, NCALD, NCOR2, NDFIP2, NDUFS5, NDUFV2, NFATC1, NFIA, NKTR, NMB, NPDC1, NPM1, NR3C1, NTRK3, NUCB2, OAZ1, ODF2L, OFD1, P2RX5, PASK, PATL2, PBXIP1, PDCD1, PEBP1, PFDN5, PGAM1, PGM2L1, PHACTR2, PHF1, PIK3IP1, PIM2, PKM, PLAAT4, PLAC8, PNISR, PNRC1, POU2AF1, PPP1CC, PPP2R5C, PRDX2, PRG4, PRKCH, PRNP, PTMS, PTPN11, PTPN13, PTPN14, PTPN2, PTPN7, PTPRC, PVALB, PYHIN1, RAB11FIP1, RAB27A, RAC2, RACK1, RDH10, RELB, RESF1, RGS1, RGS10, RNASET2, RNF19A, RNF213, RORA, RPL10, RPL10A, RPL11, RPL12, RPL13, RPL13A, RPL14, RPL15, RPL17, RPL18, RPL18A, RPL19, RPL21, RPL22, RPL23A, RPL26, RPL27, RPL27A, RPL28, RPL29, RPL3, RPL30, RPL31, RPL32, RPL34, RPL35, RPL35A, RPL36, RPL37, RPL37A, RPL38, RPL39, RPL4, RPL41, RPL5, RPL6, RPL7, RPL7A, RPL8, RPL9, RPLP0, RPLP1, RPLP2, RPS10, RPS12, RPS13, RPS14, RPS15, RPS15A, RPS16, RPS17, RPS18, RPS2, RPS21, RPS23, RPS24, RPS25, RPS27, RPS27A, RPS28, RPS29, RPS3, RPS3A, RPS4X, RPS4Y1, RPS5, RPS6, RPS7, RPS8, RPS9, RPSA, RRAS2, RSRP1, S100A4, S100A6, SARAF, SARDH, SAT1, SCGB3A1, SCML4, SEC11C, SELENOT, SEPTIN6, SEPTIN9, SERPINE2, SESN3, SFXN1, SH2D1A, SH3TC1, SIRPG, SIT1, SKAP1, SKP1, SLA, SLC25A6, SLC9A9, SLFN5, SMCO4, SMPDL3A, SOD1, SPOCK2, SREBF2, SRGN, SRSF5, ST8SIA1, STING1, STK4, STMN1, STOM, STX11, SUMO2, SYNE2, TBC1D4, TC2N, TCF7, THADA, THEMIS, TIGIT, TLK1, TMIGD2, TMSB4X, TNFRSF18, TNFRSF25, TNFRSF4, TNRC6B, TOMM7, TOX, TOX2, TPD52L1, TPI1, TPP1, TRAF3IP3, TRAT1, TRIB2, TRIM13, TRPS1, TSC22D3, TSHZ2, TSPAN5, TXNIP, UBA52, UBE2E3, VAMP2, VMP1, VOPP1, WSB1, WSB2, YPEL5, YWHAQ, ZAP70, ZBTB10, ZBTB38, ZEB2, ZFP36, ZFP36L2, ZNF281, ZNF331, ZNRF1

Column: pnas.2105822118.sd01.xlsx-CD4-C4-Treg-Gene
Genes (386): AAK1, ABRACL, ACTB, ACTG1, ACTR3, ALDOA, ALOX5AP, ANP32B, APRT, ARID5B, ARPC1B, ARPC2, ARPC3, ARPC4, ASB2, ATP5MC1, ATP5MC3, ATP5PB, B2M, BATF, BBLN, BCAT1, BCL11B, BIRC5, BTF3, C1QBP, CALM3, CALR, CAPZB, CCDC167, CCND2, CCR7, CCT2, CCT3, CCT5, CCT6A, CCT8, CD2, CD247, CD27, CD28, CD38, CD3D, CD3E, CD3G, CD4, CD5, CD6, CD7, CD96, CDT1, CFL1, CFLAR, CHCHD2, CHI3L2, CHMP2A, CKLF, CKS2, CLIC1, COL6A3, CORO1A, CORO1B, COTL1, COX5A, COX6C, COX7A2, COX7B, COX8A, COXFA4, CPM, CTLA4, CTSB, CXCL13, CXCR3, CYBA, DBI, DEK, DENND2D, DNPH1, DYNLL1, EBI3, EEF1A1, EEF1B2, EID1, EIF3E, EIF3F, EIF3H, EIF3I, EIF3L, EIF5A, ENO1, EPOP, ERH, EVL, EZR, FABP5, FBL, FBLN7, FKBP1A, FKBP5, FRMD4B, FXYD5, FYB1, FYN, GALM, GAPDH, GBP2, GBP5, GIMAP1, GIMAP4, GIMAP6, GIMAP7, GINS2, GMFG, GNG5, GPRIN3, GPX4, GTF3A, GTF3C6, GZMM, H2AZ1, H3-3A, HELLS, HINT1, HLA-A, HMGN1, HNRNPA1, HNRNPA2B1, HNRNPA3, HNRNPAB, HNRNPF, HNRNPR, HSP90AA1, HSP90AB1, HSP90B1, HSPA8, HSPD1, HSPE1, ICA1, ICOS, ID2, IDH2, IFI16, IL2RA, IL2RB, IL32, IL6R, IL6ST, ILF2, IMPDH2, INPP4B, IQGAP2, ITGB2, ITM2A, JPT1, KLRB1, LAT, LBH, LCK, LCP1, LCP2, LDHA, LDHB, LEF1, LEPROTL1, LGMN, LIMS1, LYRM4, MAF, MAGEH1, MDH2, METTL8, MIF, MKI67, MRPL51, MT-ND4, MT1E, MT2A, MYL12A, MYL6, NACA, NAP1L1, NCOR2, NDFIP1, NDFIP2, NDUFAB1, NDUFS5, NDUFS6, NDUFV2, NHP2, NME1, NOLC1, NPDC1, NPM1, NUCLEOLIN, OAZ1, ODC1, PA2G4, PAICS, PALLD, PARK7, PASK, PCLAF, PDCD5, PDIA6, PEBP1, PFN1, PGAM1, PGK1, PHACTR2, PHB1, PIM2, PKM, PLAAT4, POMP, PPA1, PPIA, PPP1CA, PPP1CC, PRDX1, PRDX2, PRELID1, PRG4, PRKCH, PRMT1, PSMA2, PSMA4, PSMA5, PSMA7, PSMB1, PSMB2, PSMB3, PSMB6, PSMB9, PSMD8, PSME1, PSME2, PTMA, PTP4A2, PTPN13, PTPRC, PYHIN1, RAC2, RACK1, RAN, RANBP1, RAP1A, RBM3, RBX1, RGS10, RHOA, RNASET2, RNF19A, RNF213, RORA, RPA3, RPL10, RPL10A, RPL11, RPL12, RPL13A, RPL14, RPL15, RPL18, RPL18A, RPL19, RPL21, RPL22, RPL22L1, RPL23A, RPL26, RPL27, RPL29, RPL3, RPL30, RPL35, RPL37A, RPL4, RPL5, RPL6, RPL7, RPL7A, RPL8, RPL9, RPLP0, RPLP1, RPS10, RPS12, RPS13, RPS14, RPS16, RPS17, RPS18, RPS19, RPS2, RPS21, RPS23, RPS24, RPS27A, RPS3, RPS3A, RPS4X, RPS5, RPS6, RPS7, RPS8, RPS9, RPSA, RRM2, S100A4, S100A6, SARAF, SATB1, SEC11C, SEC61B, SERBP1, SFXN1, SH2D1A, SH3TC1, SIRPG, SIT1, SKAP1, SLA, SLC25A3, SLC25A5, SLC25A6, SMCO4, SMS, SNRPB, SNRPD1, SNRPE, SNRPF, SNRPG, SOD1, SPATS2L, SPOCK2, SRGN, SRM, SRSF2, SRSF3, SSBP1, STAT1, STING1, STMN1, STOM, SUB1, SUMO2, SYNE2, TCF7, THADA, TIMM13, TIMM8B, TK1, TMIGD2, TMSB10, TNFRSF18, TNFRSF25, TNFRSF4, TNIP3, TOX2, TPI1, TPM4, TRAT1, TRIB2, TSHZ2, TSPAN5, TUBA1B, TUBB, TXN, TXNDC17, TYMS, UBA52, UBB, UBE2E3, UBE2L3, UQCRH, UQCRQ, VDAC1, VOPP1, WARS1, YBX1, YWHAB, YWHAQ, ZAP70, ZNRF1, ZWINT

Column: pnas.2105822118.sd01.xlsx-CD4-C5-Treg-Gene
Genes (400): AAK1, ACAP1, ACTB, ACTG1, ADD3, AHNAK, ALDOA, ALOX5AP, ANKRD12, ANXA2, ANXA2R, ANXA5, AQP3, ARHGDIB, ARID5B, ARL4C, ARL6IP5, ARPC1B, ARPC2, ARPC3, ATP2B1, B2M, BATF, BCL11B, BIN2, BIRC3, BTF3, BTG1, BTN3A2, C12orf75, CALM1, CAPN2, CARD16, CASP1, CASP8, CCDC141, CCR7, CD2, CD247, CD27, CD28, CD37, CD3D, CD3E, CD3G, CD4, CD44, CD52, CD53, CD6, CD7, CD74, CD82, CD84, CD99, CDC25B, CELF2, CFL1, CFLAR, CKLF, CLDND1, CLEC2D, CLIC1, CORO1A, CORO1B, COTL1, CRIP1, CSGALNACT1, CST7, CTLA4, CTSC, CTSS, CXCR3, CXCR4, CXCR6, CYBA, DGKA, DOK2, DUSP1, DUSP4, DYNLL1, EEF1A1, EEF1B2, EEF1D, EEF2, EID1, EIF1, EIF3E, EMP3, ENTPD1, EPSTI1, ETS1, EVI2B, EVL, EZR, FANK1, FAU, FCMR, FLNA, FLT3LG, FOXP3, FTH1, FTL, FXYD5, FYB1, FYN, GALM, GAPDH, GATA3, GBP1, GBP2, GBP5, GIMAP1, GIMAP4, GIMAP7, GLRX, GMFG, GPR155, GPR183, GSTK1, GZMM, H3-3A, HAPLN3, HCLS1, HCST, HERPUD1, HLA-A, HLA-B, HLA-C, HLA-DPA1, HLA-DPB1, HLA-DQB1, HLA-DRA, HLA-DRB1, HLA-E, HNRNPA1, HPGD, HSPA8, ICA1, ICAM3, ICOS, IER2, IFI16, IFITM1, IFITM2, IKZF2, IL10RA, IL2RA, IL2RG, IL32, IL6R, IL7R, INPP5D, IQGAP2, IRF1, ISG20, ITGB1, ITGB2, ITGB7, ITK, ITM2A, ITM2B, JPT1, JUN, JUNB, KLF2, KLF6, KLRB1, LAT, LBH, LCK, LDHA, LDHB, LEF1, LEPROTL1, LGALS1, LGALS3, LIMS1, LITAF, LMNA, LSP1, LTB, LY6E, LY96, MAF, MAL, MCL1, MPRIP, MT-CO1, MT-CO3, MT-ND2, MT-ND3, MT-ND4, MYL12A, MYL12B, MYL6, MYO1F, MYO1G, N4BP2L2, NABP1, NACA, NCF4, NCOR2, NDUFS5, NIBAN1, NINJ2, NKTR, NOP53, NPM1, NSD3, OAS1, OAZ1, OPTN, PAG1, PBXIP1, PCSK7, PFDN5, PFN1, PIK3IP1, PIM1, PIM2, PLAAT4, PLP2, PMAIP1, PPP1CA, PPP1R15A, PPP2R5C, PRDM1, PRDX1, PRKCH, PSMB9, PSME1, PTMA, PTPRC, PTTG1, PYHIN1, RAC2, RACK1, RCAN3, RCSD1, REEP5, RESF1, REXO2, RGS1, RGS10, RIPOR2, RNASET2, RNF213, RORA, RPL10, RPL10A, RPL11, RPL12, RPL13, RPL13A, RPL14, RPL15, RPL18, RPL18A, RPL19, RPL21, RPL22, RPL23A, RPL26, RPL27, RPL27A, RPL28, RPL29, RPL3, RPL30, RPL31, RPL32, RPL34, RPL35, RPL35A, RPL36, RPL37, RPL37A, RPL38, RPL39, RPL4, RPL41, RPL5, RPL6, RPL7, RPL7A, RPL8, RPL9, RPLP2, RPS10, RPS12, RPS13, RPS14, RPS15, RPS15A, RPS16, RPS17, RPS18, RPS2, RPS21, RPS23, RPS24, RPS25, RPS27, RPS27A, RPS27L, RPS28, RPS29, RPS3, RPS3A, RPS4X, RPS5, RPS6, RPS7, RPS8, RPS9, RPSA, RSRP1, RTKN2, S100A10, S100A11, S100A4, S100A6, S1PR4, SAMD9, SAMD9L, SAMHD1, SARAF, SAT1, SELL, SELPLG, SEPTIN9, SH2D1A, SH3BGRL3, SIT1, SKAP1, SKP1, SLA, SLC25A6, SLC2A3, SLFN5, SMCHD1, SOCS3, SOD1, SORL1, SPATS2L, SPOCK2, SRGN, STAM, STAT1, STING1, STK17B, STK4, SUB1, SUMO2, SUN2, SUSD3, SYNE2, TAP1, TBC1D10C, TBC1D4, TENT5C, THADA, THEM4, TIGIT, TLE5, TMEM123, TMEM63A, TMSB10, TMSB4X, TNFRSF18, TNFRSF1B, TNFRSF25, TNFRSF4, TOMM7, TPM4, TPR, TPT1, TRAF3IP3, TRAT1, TRIM22, TSC22D3, TSHZ2, TSPO, TTN, TXN, TXNIP, UBA52, UBC, UCP2, UGP2, USP15, VAMP2, VAV3, VIM, VMP1, YWHAB, ZAP70, ZFP36, ZFP36L2

Column: pnas.2105822118.sd01.xlsx-CD4-C6-Treg-Gene
Genes (277): AAK1, ACAP1, ACTB, AHI1, AKNA, ALOX5AP, ANKRD11, ANKRD12, ANKRD44, ANKS1B, ARAP2, ARGLU1, ARID5B, ARL4C, ASH1L, ATF6B, ATM, ATRX, B2M, BATF, BCL11B, BTG1, BTG2, BTN3A2, CADM1, CASP8, CBLB, CCDC88B, CCL5, CCNL1, CD2, CD247, CD27, CD28, CD38, CD3D, CD3E, CD3G, CD4, CD6, CD69, CD7, CD74, CD81, CD84, CDCA7, CDK6, CELF2, CEP128, CFLAR, CHST12, CKLF, CLEC2D, CLK1, CORO1B, COTL1, CSKMT, CTLA4, CTSC, CXCR3, CXCR4, CXCR6, CYBA, DDIT4, DDX17, DDX24, DDX39B, DDX3X, DDX5, DGKA, DGKZ, DIP2A, DUSP1, DUSP2, DUSP4, DYNLL1, EML4, EPM2AIP1, ETS1, EVL, FCMR, FOS, FOSB, FOXB1, FUS, FYB1, FYN, GADD45B, GADD45G, GBP2, GBP5, GCC2, GIMAP4, GIMAP7, GLS, GMFG, GOLGA8B, GPRIN3, GZMK, GZMM, H1-2, H2AC8, H2BC15, HAVCR2, HCST, HDAC7, HELLS, HERPUD1, HLA-A, HNRNPH1, ICOS, ID2, IER2, IFRD1, IKZF3, IL2RA, IL32, IL6R, IL6ST, INPP5D, INTS6, IRF1, ITGAL, ITGB2, ITK, ITM2A, JMJD1C, JUN, JUNB, JUND, KHDC4, KLF2, KLF6, KLRB1, LAG3, LAT, LBH, LCK, LEPROTL1, LGMN, LIMS1, LRBA, LTB, LUC7L3, LYST, MACF1, MAF, MAGEH1, MCL1, MDM4, METTL8, MIS18BP1, MPHOSPH8, MSI2, MT-ATP6, MT-CO1, MT-CO2, MT-CO3, MT-CYB, MT-ND1, MT-ND2, MT-ND3, MT-ND4, MT-ND4L, MT-ND5, MT-ND6, MYO1F, MZB1, N4BP2L2, NABP1, NCOR2, NFIA, NFKBIA, NKG7, NKTR, NSD1, NUFIP2, ODF2L, OGA, OGT, OTUD5, PARP14, PBXIP1, PCSK7, PIK3IP1, PIM2, PNISR, PNN, POLR2J3, POU3F1, PPP1R10, PPP1R15A, PPP2R5C, PRDM1, PRG4, PRKCH, PRPF38B, PTMS, PTPN13, PTPN7, PTPRC, PYHIN1, RBM25, RESF1, RGS1, RGS2, RICTOR, RNASET2, RNF19A, RNF213, RORA, RSRP1, RTKN2, S100A4, SAT1, SATB1, SF1, SFXN1, SH2D1A, SIRAL2, SIRPG, SLA, SLC25A45, SLC2A3, SLC38A2, SLC39A10, SLC9A9, SLFN5, SMC4, SMCHD1, SOCS3, SON, SPATS2L, SPOCK2, SRGN, SRSF5, SRSF7, STAT1, STAT3, STK4, SUB1, SYNE2, TBC1D1, TCF7, TENT5C, TFRC, THADA, TLE4, TMEM232, TMSB10, TNFRSF18, TNFRSF1B, TNFRSF25, TNFRSF4, TNIP3, TOX2, TPR, TRAF3IP3, TRAT1, TRIB2, TRPS1, TSC22D3, TSHZ2, TSPYL2, TTC14, TUT4, VMP1, WSB1, XBP1, YME1L1, ZAP70, ZC3H12D, ZFP36, ZFP36L2, ZMYM2, ZNF281, ZNF638

Column: pnas.2105822118.sd01.xlsx-CD8-C1-Cytotoxic-Gene
Genes (395): AAK1, ABCB1, ABI3, ACAP1, ACTB, ACTG1, ACTN4, ADGRE5, AIF1, ALOX5AP, ANXA1, ANXA2, ANXA2R, ANXA5, AOAH, APMAP, APOBEC3C, APOBEC3G, ARAP2, ARHGAP25, ARL4C, ARPC3, ARPC5L, ATM, ATP9A, B2M, BCL11B, BIN2, BTG1, BTN3A2, C12orf75, C1orf21, CADM1, CALM1, CAPN2, CCL3, CCL3L3, CCL4, CCL4L2, CCL5, CCR5, CD160, CD2, CD244, CD247, CD27, CD28, CD300A, CD38, CD3D, CD3E, CD3G, CD48, CD5, CD6, CD63, CD69, CD7, CD74, CD81, CD84, CD8A, CD8B, CD96, CD99, CEBPD, CFL1, CFLAR, CHI3L2, CHN2, CHST12, CKLF, CLDND1, CLEC2B, CLIC1, CLIC3, CMC1, CMTM3, CNR2, CORO1A, COTL1, CRTAM, CST7, CTSC, CTSD, CTSW, CXCR3, CXCR4, CXCR6, CYBA, CYTH4, DBN1, DENND2D, DGKZ, DKK3, DOK2, DTHD1, DUSP1, DUSP2, DYNLL1, EEF1A1, EEF1B2, EEF1D, EIF3E, EMP3, EOMES, ETS1, EVL, F2R, FABP5, FASLG, FAU, FCER1G, FCGR3A, FCRL3, FCRL6, FGFBP2, FGR, FKBP11, FOS, FOSB, FTL, FYB1, FYN, GALM, GAPDH, GATA3, GBP2, GFOD1, GIMAP1, GIMAP2, GIMAP4, GIMAP6, GIMAP7, GLIPR2, GMFG, GNLY, GPR171, GPRIN3, GRAP2, GSTP1, GUK1, GZMA, GZMB, GZMH, GZMK, GZMM, H3-3B, HAVCR2, HCST, HLA-A, HLA-B, HLA-C, HLA-DMA, HLA-DPA1, HLA-DPB1, HLA-DQA1, HLA-DQB1, HLA-DRA, HLA-DRB1, HLA-E, HLA-F, HOPX, HSPA8, ID2, IDH2, IER2, IFI27L2, IFITM1, IFITM2, IFNG, IKZF3, IL10RA, IL2RB, IL32, IL7R, INPP4B, IQGAP2, IRF1, ITGAX, ITGB2, ITGB7, ITK, ITM2A, ITM2C, JAKMIP1, JAML, JUN, JUNB, KLF2, KLF6, KLRB1, KLRC1, KLRC2, KLRC4, KLRD1, KLRF1, KLRG1, LAG3, LAT, LBH, LCK, LCP1, LCP2, LDHA, LDHB, LEPROTL1, LGALS3, LITAF, LSP1, LY6E, LYAR, LYST, MATK, MCTP2, MT-ATP6, MT-CO1, MT-CO2, MT-CO3, MT-CYB, MT-ND2, MT-ND3, MT-ND4, MT2A, MYL12A, MYL12B, MYL6, MYO1F, MYO1G, NCOR2, NDFIP2, NDUFS5, NKG7, NUCB2, OAZ1, PARP8, PATL2, PAXX, PDCD1, PECAM1, PFN1, PILRB, PIP4K2A, PLAAT3, PLAAT4, PLAC8, PLCG2, PLEK, PLEKHF1, PLP2, PPP1CA, PPP2R2B, PPP2R5C, PRDM1, PRF1, PRKCH, PRR5L, PSMB9, PSME1, PSME2, PTGDR, PTMS, PTPRC, PYCARD, PYHIN1, RAB27A, RAB37, RAC2, RACK1, REEP5, RGL4, RGS1, RGS10, RNF125, RNF19A, RNF213, RORA, RPL10, RPL10A, RPL11, RPL13, RPL13A, RPL14, RPL15, RPL17, RPL18A, RPL19, RPL21, RPL23A, RPL26, RPL27, RPL27A, RPL28, RPL3, RPL30, RPL31, RPL35, RPL35A, RPL36, RPL36A, RPL38, RPL4, RPL41, RPL5, RPL7, RPL7A, RPL8, RPL9, RPLP2, RPS10, RPS12, RPS13, RPS14, RPS15, RPS15A, RPS16, RPS17, RPS18, RPS19, RPS2, RPS21, RPS24, RPS25, RPS27, RPS27A, RPS28, RPS29, RPS3, RPS3A, RPS4X, RPS4Y1, RPS5, RPS6, RPS7, RPS9, RPSA, RUNX3, S100A10, S100A4, S100A6, S1PR5, SAMD3, SARAF, SASH3, SAT1, SH2D1A, SH2D2A, SH3BGRL3, SIRPG, SIT1, SKAP1, SLA, SLAMF7, SLC25A6, SLC27A2, SLFN5, SMIM43, SPN, SPOCK2, SPRY2, SPTSSB, SRGN, STK17A, STOM, SUN2, SYNE2, SYTL3, TBC1D10C, TC2N, TCF7, THEMIS, TIGIT, TIMD4, TMSB10, TMSB4X, TNFRSF9, TNIP3, TPST2, TRAF3IP3, TRAT1, TSC22D3, TXNIP, TYROBP, UBA52, UBB, UBC, VIM, XCL1, XCL2, YBX3, ZAP70, ZBTB38, ZEB2, ZFP36, ZFP36L2
